Paper: PMC12578408
Source: Rummagene, which extracts columns of genes from supplementary tables. Genes are given as human symbols even where the study used another organism, and not in the table's order.

Column: jci-135-189570-s085.xlsx-4B-Tx; jci-135-189570-s085.xlsx-7A-Fold_Change; jci-135-189570-s085.xlsx-7D-Unnamed_0
Genes (6): CXCL10, IFIH1, MX1, OAS2, RIGI, SOCS3

Column: jci-135-189570-s085.xlsx-4C-Tx
Genes (6): CXCL10, IFIH1, IFNAR1, OAS2, RIGI, SOCS3

Column: jci-135-189570-s085.xlsx-5B-Tx
Genes (6): CXCL10, IL6, MX1, RIGI, SOCS3, STAT3

Column: jci-135-189570-s085.xlsx-5C-STAT_1
Genes (6): CXCL10, IL6, MX1, NTS, RIGI, SOCS3

Column: jci-135-189570-s085.xlsx-8B-Unnamed_0
Genes (7): CXCL10, IFIH1, MX1, OAS2, RIGI, SOCS3, STING1

Column: jci-135-189570-s085.xlsx-10A-Tx
Genes (7): CXCL10, IFIH1, IRF1, MX1, OAS2, RIGI, SOCS3

Column: jci-135-189570-s085.xlsx-10B-Tx
Genes (7): CXCL10, IFIH1, IRF3, MX1, OAS2, RIGI, SOCS3

Column: jci-135-189570-s085.xlsx-10C-Tx
Genes (7): CXCL10, IFIH1, IRF4, MX1, OAS2, RIGI, SOCS3

Column: jci-135-189570-s085.xlsx-11-Unnamed_0
Genes (8): CXCL10, IFIH1, IL6, IRF1, MX1, OAS2, RIGI, SOCS3

Column: jci-135-189570-s085.xlsx-S2-Unnamed_0
Genes (5): CXCL10, IFIT3, OAS1, OAS2, OAS3

Column: jci-135-189570-s085.xlsx-S4A-Unnamed_0
Genes (7): CXCL10, IFIH1, IL6, MX1, OAS2, RIGI, SOCS3

Column: jci-135-189570-s085.xlsx-S10-Unnamed_0
Genes (9): CXCL10, IFIH1, IL6, IRF1, IRF2, MX1, OAS2, RIGI, SOCS3

Column: jci-135-189570-s085.xlsx-S11-Unnamed_0
Genes (5): CXCL10, IL6, MX1, RIGI, STAT1
